Paper: PMC8330944
Source: Rummagene, which extracts columns of genes from supplementary tables. Genes are given as human symbols even where the study used another organism, and not in the table's order.

Column: pone.0255579.s003.xlsx-GeneExpression_PercTumorInv-geneID; pone.0255579.s003.xlsx-GeneExpression_PercTumorInv-geneName
Caption: network’s node selections from either percent tumor invasion or pelvic LNR are summarized in **S1 File**  DNA methylation and gene expression network selections from UCEC application.(XLSX)  Click here for additional data file
Genes (59): KIF20B, BNIP3, ACSL5, BICC1, CDC123, ADRA2A, PRF1, KIF11, FBXW4, HELLS, ABRAXAS2, PDLIM1, SMNDC1, ABLIM1, HIF1AN, SUV39H2, DDX21, SEC61A2, IFIT1, ARL5B, SMC3, BMS1, CDK1, TMEM254, NOC3L, HSPA14, CABCOCO1, MKI67, GLRX3, GTPBP4, BORCS7, PGAM1, NOLC1, STK32C, MASTL, CFAP43, GDI2, ZWINT, YME1L1, PDSS1, DNA2, PBLD, ZNF248, ARHGAP19, CEP55, NET1, CWF19L1, VTI1A, PDCD4, MCM10, PDCD11, MTPAP, TWNK, VSIR, GFRA1, PARD3, SEMA4G, ASB13, TAF5
